Gene lists read by software from the paper's tables and supplementary files (Rummagene). Names were converted to human gene symbols, whatever the organism studied; row order is not kept.

Genes (7): F8, F9, F7, F3, ATP5PF, F2, F5
Column: JPHAR2016-8471520.nxml--Formulation_code; JPHAR2016-8471520.nxml--Formulation
Caption: drug release owing to the fact that coefficient of determination (r 2) was 0.9898 (**Table 5**)  Kinetic modelling of in vitro release data of acyclovir from asymmetric membrane capsulesZero-orderF1F2F3F4F5F6F7F8F9∗

Paper: PMC4766346
